Paper: PMC11015598
Gene lists read by software from the paper's tables and supplementary files (Rummagene). Names were converted to human gene symbols, whatever the organism studied; row order is not kept.

Column: 40001_2024_1786_MOESM1_ESM.docx-0-Candidate_Gene
Genes (6): CPNE2, CPNE3, EFEMP1, GATA2, RSPO3, SORBS2

Column: 40001_2024_1786_MOESM1_ESM.docx-2-CEAP_Classification_N_104
Genes (5): C2, C3, C4A, C5, C6
